Paper: PMC8142073
Gene lists read by software from the paper's tables and supplementary files (Rummagene). Names were converted to human gene symbols, whatever the organism studied; row order is not kept.

Column: 12920_2021_970_MOESM1_ESM.xlsx-1a_DE_Genes_P_0_05_logFC_1-Ensembl
Caption: Dermal fibroblast cultures retain age-dependent phenotypic, epigenomic, and transcriptomic changes [2**1**]  Additional file 1. Supplementary Table 1. Gene expression analysis between the oldest (≥80 years) and youngest (≤10) age groups: a) Differentially expressed genes with an Adjusted P Value <0.05 and Absolute FC >1.0, b) ACE2 and PRR genes
Genes (1128): ABAT ABCA1 ABCA10 ABCA5 ABCA6 ABCA9 ABCB4 ABCC3 ACAN ACKR3 ACKR4 ACOT7 ACSL5 ACSS1 ACSS3 ACTA2 ACTC1 ACTG2 ACVR1C ACVR2A ACVRL1 ADA2 ADAM19 ADAM22 ADAMTS15 ADAMTS4 ADAMTS5 ADAMTS8 ADAMTSL4 ADCY1 ADGRD1 ADH1B ADHFE1 ADM ADRA2A ADRM1 AFF2 AFF3 AGL AGRN AKR1C3 ALDH1A1 ALPK2 AMIGO2 ANK2 ANKFN1 ANKRD29 ANKRD33B ANKRD34C ANLN ANO1 AOX1 AP1S2 APBB1IP APCDD1 APOBEC3B APOD APOL1 APOL3 APOL6 ARAP2 ARHGAP11A ARHGAP28 ARHGAP29 ARHGAP33 ARHGDIA ARHGEF28 ARRDC3 ARSI AS3MT ASF1B ASPA ASPM ASTN1 ATAD3A ATL1 ATOSA ATP1A3 ATP5F1D ATP8A1 ATP8B4 AURKA AURKAIP1 AURKB B3GALT2 B3GAT3 B4GALNT1 B4GALNT4 BAIAP2L1 BCAM BCAS1 BCL2L12 BCL2L2-PABPN1 BDKRB1 BDNF BEX1 BHLHE40 BHMT2 BICC1 BIRC5 BLM BMI1 BMPER BOLA2B BOP1 BRCA1 BRINP1 BRIP1 BRSK1 BST2 BTG2 BUB1 BUB1B C11orf87 C1QL2 C1S C2 C21orf58 C21orf91 C3 C4orf50 C5orf46 CA12 CA9 CACNA1G CACNB4 CADM3 CADPS CADPS2 CAMK2N1 CAPN15 CARD16 CASP1 CASP10 CASS4 CAV1 CAVIN2 CCDC124 CCDC170 CCDC69 CCDC8 CCDC85A CCDC85B CCN3 CCN4 CCN5 CCNB1 CCNB2 CCND2 CCNF CCNG1 CD274 CD302 CD320 CD40 CD74 CDC20 CDC25A CDC25C CDC45 CDC50B CDC6 CDCA2 CDCA3 CDCA4 CDCA5 CDCA7 CDCA8 CDH10 CDH18 CDH2 CDH7 CDH8 CDHR3 CDK1 CDKN2D CDKN3 CDON CDT1 CEACAM21 CELF2 CEMIP CENPA CENPE CENPF CENPI CENPM CENPN CENPO CENPU CENPW CENPX CEP126 CEP128 CEP131 CEP55 CERKL CES1 CFAP69 CFAP70 CFB CFD CFH CGB8 CH25H CHAF1A CHAF1B CHDH CHI3L1 CHIC1 CHLSN CHPF CHST8 CHSY3 CHTF18 CHURC1-FNTB CIMAP3 CKAP2L CKB CKS1B CKS2 CLCA2 CLDN11 CLEC12A CLEC2A CLEC2B CLEC3B CLIC2 CLIP4 CLSPN CLSTN2 CMKLR1 CNKSR2 CNN1 CNTN1 CNTN3 COL11A1 COL15A1 COL18A1 COL4A1 COL4A2 COL4A4 COL6A6 COL7A1 COL8A1 COL8A2 COMMD3-BMI1 COPE CORO1A COXFA4L2 CPAP CPE CPED1 CPNE8 CPXM2 CRACR2A CREBRF CREG1 CRIP1 CRIP2 CSMD3 CSRNP3 CSRP1 CTNNA3 CTPS1 CTSC CTSK CTSO CTSS CYBRD1 CYGB CYP24A1 CYP26B1 CYP39A1 CYP46A1 CYP7B1 CYRIA CYYR1 DAB1 DACT1 DAPK1 DAPK2 DBF4B DCAF15 DCDC1 DCHS2 DCLK1 DCLK2 DCN DDIAS DDX11 DDX39A DEPDC1 DEPDC1B DIPK2A DIRAS3 DKK1 DKK2 DLG2 DLGAP5 DLX1 DLX2 DMGDH DMKN DNAAF11 DNAI3 DNAJC25-GNG10 DNM3 DOHH DORIP1 DPP4 DPT DPYSL5 DRAM1 DRP2 DSEL DTL DTNA DTYMK DUSP2 DVL1 E2F1 E2F8 EBF1 EBF2 ECM2 EDA2R EDIL3 EDNRA EEA1 EGFL6 EGFR EIF4E3 ELAPOR2 EME1 EMX2 ENPP2 ENPP4 ENPP5 EPB41L3 EPDR1 EPHA3 ERAP2 ERCC6L ERG ESPL1 ETFRF1 EXO1 EXPH5 EYA2 EYS EZH2 EZR F2R F2RL1 F2RL2 F8 F8A3 FABP5 FADS2 FAM13C FAM174C FAM20A FAM8A1 FANCA FANCD2 FANCG FANCI FASN FAXDC2 FBLN5 FBN2 FBXO32 FBXO5 FEN1 FGF13 FGF9 FGFR3 FGL2 FHL1 FIGN FLT1 FMC1-LUC7L2 FMOD FOXC2 FOXF1 FOXL2NB FOXM1 FOXP2 FOXP4 FREM2 FSD1 FST FSTL3 G0S2 GABRB3 GABRE GAD1 GADD45GIP1 GALE GAP43 GAS2L1 GAS7 GASK1B GATA2 GCNT1 GCNT4 GFRA1 GINS2 GINS3 GINS4 GJA1 GLDN GLIS2 GLRB GMNN GNAZ GOLGA8N GPC1 GPC2 GPNMB GREM2 GRID1 GRIN2B GSAP GSTM5 GSTP1 GSTT2B GTSE1 GUCY1A2 H1-10 H2AC6 H2AX H2AZ1 H4C8 HACD4 HAND2 HAPLN1 HAPLN3 HASPIN HAUS8 HBEGF HCN1 HDAC9 HECW1 HERC6 HES4 HHIP HJURP HMGB2 HMGB3 HMMR HOXA13 HOXB8 HOXB9 HOXC10 HOXC11 HOXC9 HOXD10 HOXD11 HRCT1 HSPA1B HSPA2 HSPA4L HSPB1 HSPB3 HTR1F ICAM5 ID3 IER5L IFI27 IFIH1 IGDCC4 IGF1 IGF2BP1 IGF2BP3 IGFBP2 IGFBP3 IGFBP7 IGSF10 IGSF3 IKZF2 IL11 IL13RA2 IL17RB IL20RB IL32 IL6R IL6ST INCENP INHBA INMT INPP4B INSYN1 IPMK IQGAP3 IRAK3 IRF6 IRS2 ISG15 ITGA1 ITGA4 ITGB2 ITGB8 ITIH5 JAM2 JCHAIN JMY KCNA4 KCNB1 KCNE4 KCNG1 KCNH5 KCNJ15 KCNJ2 KCNJ6 KCNK15 KCNK2 KCNQ3 KCNQ5 KCNS2 KCTD4 KIAA1958 KIF11 KIF14 KIF15 KIF18A KIF18B KIF20A KIF22 KIF23 KIF2C KIF4A KIF6 KIFC3 KIT KLC2 KLF14 KLF8 KLHL17 KNL1 KNSTRN KPNA2 KRABD1 KRT14 KRT18 KRT19 KRT34 KRT7 KRT8 KRT81 LAMA4 LAPTM5 LCNL1 LDLRAD4 LEP LGALS9 LIG1 LIN7B LIPC LMBRD1 LMCD1 LMNB1 LMNB2 LNX1 LOC102724560 LOC127814297 LOC400499 LOXL4 LPAR6 LRATD2 LRFN4 LRIG3 LRMDA LRP1B LRP8 LRRC2 LRRC32 LRRC45 LRRK2 LRRN4CL LRWD1 LSAMP LSM14A LTBP1 LUM LURAP1L LXN LY75 LYNX1 LYPD1 LZTS1 MACROD2 MAD2L2 MAF MAFB MAFK MALL MAN1A1 MAN1C1 MAOA MAP2 MAP2K6 MAP3K10 MAP3K7CL MARCKSL1 MASP1 MBD3 MBNL3 MCAM MCC MCM10 MCM2 MCM3 MCM5 MCM7 MCM8 MCOLN3 MDK MDM2 MEI4 MELK MEX3A MFGE8 MGARP MGP MIF MIIP MILR1 MKI67 MKX MLLT11 MME MMP12 MMP17 MND1 MOCOS MOXD1 MRAP2 MROH7 MSR1 MSTN MT1E MT1F MT1M MT1X MT2A MTFP1 MTFR2 MTUS1 MUC16 MXD3 MXRA5 MYBL2 MYLIP MYO1D MYOCD MYPN MZT2A MZT2B N4BP2L1 NAALADL2 NCAPG NCAPG2 NCAPH NCAPH2 NCLN NCOR2 NDC80 NDOR1 NDUFB7 NDUFS7 NECAB1 NECTIN3 NEFH NEFM NEIL3 NEK2 NETO2 NEURL1B NFATC2 NFIA NGF NHERF2 NHSL1 NHSL2 NIPAL2 NLRP13 NME3 NOMO1 NOTCH3 NOVA1 NPAS3 NPR3 NR4A1 NR5A2 NRGN NRN1 NRXN1 NT5DC2 NTMT1 NTN1 NUBP2 NUF2 NUSAP1 NXPH3 OAS2 OAS3 OCIAD2 OGFRL1 OIP5 OLFML1 OLFML2A OR1N1 ORC1 ORC6 OSR1 OSR2 OVCA2 OXTR P2RX7 P2RY1 P3H2 PAFAH1B3 PAG1 PALMD PAMR1 PAPPA PAQR4 PAQR5 PARD3B PAX3 PAXX PBK PCBP3 PCDH10 PCDH15 PCDH7 PCGF5 PCLO PCMTD1 PCMTD2 PCSK5 PDCD4 PDE1A PDE3A PDE5A PDGFD PDK4 PDLIM3 PDLIM7 PDPN PDXDC1 PEAR1 PEG10 PENK PFKFB3 PFKP PGR PGRMC2 PHACTR1 PHACTR3 PHLDA2 PID1 PIK3IP1 PIK3R1 PIM3 PIMREG PITPNM3 PITX1 PITX2 PKHD1L1 PKMYT1 PKN3 PLCG2 PLCXD1 PLEKHA7 PLEKHG4B PLK1 PLK4 PLPP3 PLPP4 PLSCR4 PLXNC1 PNP POC1A PODN POLD1 POLE POLQ POU2F2 PPARGC1A PPL PPP1R14B PPP1R18 PPP1R35 PRAG1 PRC1 PRCD PRDM1 PRDM16 PRELP PREX2 PRKG1 PRKG2 PRKN PRLR PROCR PROS1 PRR11 PRRX2 PRSS3 PSG1 PSG11 PSG2 PSG3 PSG4 PSG5 PSG7 PSG9 PSMC3IP PSRC1 PTCHD4 PTGDS PTGFR PTGIS PTGS1 PTGS2 PTPRG PTTG1 PTX3 PWP2 RAB11FIP2 RAB15 RAB27B RAB43 RAB8B RAC3 RACGAP1 RAD51 RAD51AP1 RAD54L RAI1 RANBP17 RARB RARRES2 RASA4B RASD2 RASSF2 RASSF7 RAVER1 RBM43 RBMS3 RCAN2 RECQL4 REEP3 REEP4 RELT REPS2 RETREG1 REV3L RFC2 RFC4 RGCC RGS16 RGS4 RHOJ RHOQ RIBC2 RIPOR2 RMDN2 RNASEH2A RNF126 RNF144B ROBO2 ROMO1 ROR1 RP1 RPUSD1 RRAS2 RRM2 RRM2B RSPO1 RSPO3 RSPO4 RTEL1 RTL5 RUBCNL RUMY3 RUNX1T1 RXFP1 SAC3D1 SACK1D SAMD11 SAMD5 SAMD9L SAMTOR SAPCD2 SBSN SCAND1 SCARF2 SCG3 SCN1A SCN2A SCN9A SDF2L1 SDK1 SDK2 SEC11C SEL1L3 SELENOP SEMA3A SEMA3C SEMA3D SERPINB2 SERPINE2 SERPINF1 SERPING1 SESN1 SFRP1 SFRP2 SFRP4 SGCD SGIP1 SGO1 SH3BP1 SH3D19 SH3RF2 SHCBP1 SHE SHISAL1 SIM1 SIPA1L2 SIVA1 SKA1 SKA3 SLC12A1 SLC15A2 SLC16A3 SLC16A7 SLC17A9 SLC1A2 SLC1A3 SLC1A7 SLC25A10 SLC25A27 SLC30A1 SLC31A2 SLC40A1 SLC46A3 SLC47A1 SLC4A2 SLC6A15 SLC7A5 SLC7A7 SLC8A2 SLC9A9 SLCO2A1 SLIT3 SLITRK5 SLX1A SLX1B SMO SMOC2 SMOX SNED1 SNRPB SNX18 SOCS5 SORBS1 SOX11 SPAG5 SPATA18 SPC24 SPC25 SPECC1 SPEF2 SPHK1 SPINT2 SPOCD1 SPTB SSNA1 ST6GALNAC5 ST8SIA1 STAC STAT4 STEAP1 STEAP2 STEAP3 STEAP4 STIL STK32A STK32B STMN1 STMN2 STRA6 STS SULF1 SULF2 SUN2 SUV39H1 SVEP1 SYNE2 SYT15B TACC3 TAFA2 TAGLN TBC1D8 TBX15 TBX2 TBX5 TCF21 TCIRG1 TDRD6 TEAD4 TEDC1 TEDC2 TELO2 TENM3 TENT5B TEX9 TFAP2A TFAP2C TFPI TFPI2 TGFA TGFB1 TGFBR3 TGIF2-RAB5IF TGM2 THBS4 THOP1 THRB THSD7A TIMELESS TIMM13 TINAGL1 TK1 TLR3 TLR4 TM4SF1 TM4SF20 TMEM106B TMEM119 TMEM123 TMEM132A TMEM144 TMEM170B TMEM176B TMEM35A TMEM37 TMSB15A TMTC1 TNFRSF11B TNFRSF12A TNR TNXB TOGARAM2 TOP2A TOR4A TP53I11 TP53INP1 TPM2 TPX2 TRABD TRAIP TRAM1 TRANK1 TRHDE TRIM22 TRIM55 TRIM6-TRIM34 TRIP13 TROAP TRPM3 TSGA10 TSHZ2 TSPAN13 TSPAN18 TSPO TSSC4 TTC12 TTK TTN TUBB2B TUBB3 TUBB4B TYMS UBE2C UBE2D1 UBE2S UBE2T UCHL1 UGCG UHRF1 ULBP2 UNC13C USP43 USP53 VAMP4 VARS2 VAT1L VDR VGLL3 VIT VSIR VWCE WDR62 WDR76 WDR90 WLS WNT16 WNT4 WNT7B XKR4 XPNPEP2 XYLT1 YPEL2 ZDHHC12 ZIC1 ZIC4 ZMAT3 ZNF385D ZNF521 ZNF608 ZNF704 ZNRD2 ZWINT

Column: 12920_2021_970_MOESM1_ESM.xlsx-1a_DE_Genes_P_0_05_logFC_1-genes
Genes (1169): ABAT ABCA1 ABCA10 ABCA5 ABCA6 ABCA9 ABCB4 ABCC3 ABHD16A ACAN ACKR3 ACKR4 ACOT7 ACSL5 ACSS1 ACSS3 ACTA2 ACTC1 ACTG2 ACVR1C ACVR2A ACVRL1 ADA2 ADAM19 ADAM22 ADAM32 ADAM9 ADAMTS15 ADAMTS4 ADAMTS5 ADAMTS8 ADAMTSL4 ADCY1 ADGRD1 ADH1B ADHFE1 ADM ADRA2A ADRM1 AFF2 AFF3 AGL AGRN AKR1C3 ALDH1A1 ALPK2 AMIGO2 ANK2 ANKFN1 ANKRD29 ANKRD33B ANKRD34C ANLN ANO1 AOX1 AP1S2 APBA2 APBB1IP APCDD1 APOBEC3B APOD APOL1 APOL3 APOL6 ARAP2 ARHGAP11A ARHGAP11B ARHGAP28 ARHGAP29 ARHGAP33 ARHGDIA ARHGEF28 ARRDC3 ARSI AS3MT ASF1B ASPA ASPM ASTN1 ATAD3A ATL1 ATOSA ATP1A3 ATP5F1D ATP8A1 ATP8B4 AURKA AURKAIP1 AURKB B3GALT2 B3GAT3 B4GALNT1 B4GALNT4 BAIAP2L1 BCAM BCAS1 BCL2L12 BCL2L2-PABPN1 BDKRB1 BDNF BEX1 BHLHE40 BHMT2 BICC1 BIRC5 BLM BMI1 BMPER BOLA2 BOP1 BRCA1 BRINP1 BRIP1 BRSK1 BST2 BTG2 BUB1 BUB1B C11orf87 C1QL2 C1S C2 C21orf58 C21orf91 C3 C4orf50 C5orf46 CA12 CA9 CACNA1G CACNB4 CADM3 CADPS CADPS2 CAMK2N1 CAPN15 CARD16 CASP1 CASP10 CASS4 CAV1 CAVIN2 CCDC124 CCDC170 CCDC69 CCDC8 CCDC85A CCDC85B CCN4 CCN5 CCNB1 CCNB2 CCND2 CCNF CCNG1 CD274 CD302 CD320 CD40 CD74 CDC20 CDC25A CDC25C CDC45 CDC50B CDC6 CDCA2 CDCA3 CDCA4 CDCA5 CDCA7 CDCA8 CDH10 CDH18 CDH2 CDH7 CDH8 CDHR3 CDK1 CDKN2D CDKN3 CDON CDT1 CEACAM21 CELF2 CEMIP CENPA CENPE CENPF CENPI CENPM CENPN CENPO CENPU CENPW CENPX CEP126 CEP128 CEP131 CEP55 CERKL CES1 CFAP69 CFAP70 CFB CFD CFH CGB8 CH25H CHAF1A CHAF1B CHDH CHI3L1 CHIC1 CHLSN CHN2 CHPF CHST8 CHSY3 CHTF18 CHURC1-FNTB CIMAP3 CKAP2L CKB CKS1B CKS2 CLCA2 CLDN11 CLEC12A CLEC2A CLEC2B CLEC3B CLIC2 CLIP4 CLSPN CLSTN2 CMKLR1 CNKSR2 CNN1 CNTN1 CNTN3 COL11A1 COL15A1 COL18A1 COL4A1 COL4A2 COL4A4 COL6A6 COL7A1 COL8A1 COL8A2 COMMD3-BMI1 COPE CORO1A COXFA4L2 CPAP CPE CPED1 CPNE8 CPXM2 CRACR2A CREBRF CREG1 CRIP1 CRIP2 CSMD3 CSNK2B CSRNP3 CSRP1 CTNNA3 CTPS1 CTSC CTSK CTSO CTSS CYBRD1 CYFIP1 CYGB CYP24A1 CYP26B1 CYP39A1 CYP46A1 CYP7B1 CYRIA CYYR1 DAB1 DACT1 DAPK1 DAPK2 DBF4B DCAF15 DCDC1 DCHS2 DCLK1 DCLK2 DCN DDIAS DDX11 DDX39A DEPDC1 DEPDC1B DIPK2A DIRAS3 DKK1 DKK2 DLG2 DLGAP5 DLX1 DLX2 DMGDH DMKN DNAAF11 DNAI3 DNAJC25-GNG10 DNM3 DOHH DORIP1 DPP4 DPT DPYSL5 DRAM1 DRP2 DSEL DTL DTNA DTYMK DUSP2 DVL1 E2F1 E2F8 EBF1 EBF2 ECM2 EDA2R EDIL3 EDNRA EEA1 EEF1D EGFL6 EGFR EHMT2 EIF4E3 ELAPOR2 EME1 EMX2 ENPP2 ENPP4 ENPP5 EPB41L3 EPDR1 EPHA3 ERAP2 ERCC6L ERG ESPL1 ETFRF1 EXO1 EXPH5 EYA2 EYS EZH2 EZR F2R F2RL1 F2RL2 F8 F8A3 FABP5 FADS2 FAM13C FAM174C FAM20A FAM8A1 FANCA FANCD2 FANCG FANCI FASN FAXDC2 FBLN5 FBN2 FBXO32 FBXO5 FEN1 FGF13 FGF9 FGFR3 FGL2 FHL1 FIGN FLOT1 FLT1 FMC1-LUC7L2 FMOD FOXC2 FOXF1 FOXL2NB FOXM1 FOXP2 FOXP4 FREM2 FSD1 FST FSTL3 G0S2 GABRB3 GABRE GAD1 GADD45GIP1 GALE GAP43 GAS2L1 GAS7 GASK1B GATA2 GCNT1 GCNT4 GFRA1 GINS2 GINS3 GINS4 GJA1 GLDN GLIS2 GLRB GMNN GNAZ GNL1 GOLGA8N GPANK1 GPC1 GPC2 GPI GPNMB GREM2 GRID1 GRIN2B GSAP GSTM5 GSTP1 GSTT2B GTSE1 GUCY1A2 H1-10 H2AC6 H2AX H2AZ1 H4C8 HACD4 HAND2 HAPLN1 HAPLN3 HASPIN HAUS8 HBEGF HCN1 HDAC9 HECW1 HERC6 HES4 HHIP HJURP HLA-C HLA-DPB1 HMGB2 HMGB3 HMMR HOXA13 HOXB8 HOXB9 HOXC10 HOXC11 HOXC9 HOXD10 HOXD11 HRCT1 HSPA1A HSPA1B HSPA2 HSPA4L HSPB1 HSPB3 HTR1F ICAM5 ID3 IER3 IER5L IFI27 IFIH1 IFITM10 IGDCC4 IGF1 IGF2BP1 IGF2BP3 IGFBP2 IGFBP3 IGFBP7 IGSF10 IGSF3 IKZF2 IL11 IL13RA2 IL17RB IL20RB IL32 IL6R IL6ST INCENP INHBA INMT INPP4B INSYN1 IPMK IQGAP3 IRAK3 IRF6 IRS2 ISG15 ITGA1 ITGA4 ITGB2 ITGB8 ITIH5 JAM2 JCHAIN JMY KANSL1 KCNA4 KCNB1 KCNE4 KCNG1 KCNH5 KCNJ15 KCNJ2 KCNJ6 KCNK15 KCNK2 KCNQ3 KCNQ5 KCNS2 KCTD4 KIAA1958 KIF11 KIF14 KIF15 KIF18A KIF18B KIF20A KIF22 KIF23 KIF2C KIF4A KIF6 KIFC1 KIFC3 KIT KLC2 KLF13 KLF14 KLF8 KLHL17 KNL1 KNSTRN KPNA2 KRABD1 KRT14 KRT18 KRT19 KRT34 KRT7 KRT8 KRT81 LAMA4 LAPTM5 LCNL1 LDLRAD4 LEP LGALS9 LIG1 LIN7B LIPC LMBRD1 LMCD1 LMNB1 LMNB2 LNX1 LOC100653049 LOC101927345 LOC400499 LOXL4 LPAR6 LRATD2 LRFN4 LRIG3 LRMDA LRP1B LRP8 LRRC2 LRRC32 LRRC37A LRRC45 LRRK2 LRRN4CL LRWD1 LSAMP LSM14A LTBP1 LUM LURAP1L LXN LY75 LYNX1 LYPD1 LZTS1 MACROD2 MAD2L2 MAF MAFB MAFK MALL MAN1A1 MAN1C1 MAOA MAP2 MAP2K6 MAP3K10 MAP3K7CL MARCKSL1 MASP1 MBD3 MBNL3 MBOAT7 MCAM MCC MCM10 MCM2 MCM3 MCM5 MCM7 MCM8 MCOLN3 MDK MDM2 MEI4 MELK MEX3A MFGE8 MGARP MGP MIF MIIP MILR1 MKI67 MKX MLLT11 MME MMP12 MMP17 MND1 MOCOS MOXD1 MRAP2 MROH7 MSR1 MSTN MT1E MT1F MT1M MT1X MT2A MTFP1 MTFR2 MTMR10 MTUS1 MUC16 MXD3 MXRA5 MYBL2 MYLIP MYO1D MYOCD MYPN MZT2A MZT2B N4BP2L1 NAALADL2 NCAPG NCAPG2 NCAPH NCAPH2 NCLN NCOR2 NDC80 NDOR1 NDUFB7 NDUFS7 NECAB1 NECTIN3 NEFH NEFM NEIL3 NEK2 NETO2 NEURL1B NFATC2 NFIA NGF NHERF2 NHSL1 NHSL2 NIPAL2 NLRP13 NME3 NOMO1 NOTCH3 NOVA1 NOX5 NPAS3 NPR3 NR4A1 NR5A2 NRGN NRN1 NRXN1 NSF NT5DC2 NTMT1 NTN1 NUBP2 NUF2 NUSAP1 NXPH3 OAS2 OAS3 OCIAD2 OGFRL1 OIP5 OLFML1 OLFML2A OR1N1 ORC1 ORC6 OSR1 OSR2 OVCA2 OXTR P2RX7 P2RY1 P3H2 PAFAH1B3 PAG1 PALM2AKAP2 PALMD PAMR1 PAPPA PAQR4 PAQR5 PARD3B PAX3 PAXX PBK PCBP3 PCDH10 PCDH15 PCDH7 PCGF5 PCLO PCMTD1 PCMTD2 PCSK5 PDCD4 PDE1A PDE3A PDE5A PDGFD PDK4 PDLIM3 PDLIM7 PDPN PDXDC1 PEAR1 PEG10 PENK PFKFB3 PFKP PGR PGRMC2 PHACTR1 PHACTR3 PHLDA2 PHRF1 PI4K2B PID1 PIK3IP1 PIK3R1 PIM3 PIMREG PITPNM3 PITX1 PITX2 PKHD1L1 PKMYT1 PKN3 PLCG2 PLCXD1 PLEKHA7 PLEKHG4B PLK1 PLK4 PLPP3 PLPP4 PLSCR4 PLXNC1 PNP POC1A PODN POLD1 POLE POLQ POU2F2 PPARGC1A PPL PPP1R14B PPP1R18 PPP1R35 PPP2R3B PRAG1 PRC1 PRCD PRDM1 PRDM16 PRELP PREX2 PRKG1 PRKG2 PRKN PRLR PROCR PROS1 PRR11 PRRX2 PRSS3 PSG1 PSG11 PSG2 PSG3 PSG4 PSG5 PSG7 PSG9 PSMC3IP PSRC1 PTCHD4 PTGDS PTGFR PTGIS PTGS1 PTGS2 PTPRG PTTG1 PTX3 PWP2 RAB11FIP2 RAB15 RAB27B RAB43 RAB8B RAC3 RACGAP1 RAD51 RAD51AP1 RAD54L RAI1 RANBP17 RARB RARRES2 RASA4B RASD2 RASSF2 RASSF7 RAVER1 RBM27 RBM43 RBMS3 RCAN2 RECQL4 REEP3 REEP4 RELT REPS2 RETREG1 REV3L RFC2 RFC4 RFLNA RGCC RGS16 RGS4 RHOJ RHOQ RIBC2 RIPOR2 RMDN2 RNASEH2A RNF126 RNF144B ROBO2 ROMO1 ROR1 RP1 RPS18 RPS9 RPUSD1 RRAS2 RRM2 RRM2B RSPO1 RSPO3 RSPO4 RTEL1 RTL5 RUBCNL RUMY3 RUNX1T1 RXFP1 RYBP SAC3D1 SACK1D SAMD11 SAMD5 SAMD9L SAMTOR SAPCD2 SBSN SCAND1 SCARF2 SCG3 SCG5 SCN1A SCN2A SCN9A SDF2L1 SDK1 SDK2 SEC11C SEL1L3 SELENOP SEMA3A SEMA3C SEMA3D SERPINB2 SERPINE2 SERPINF1 SERPING1 SESN1 SFRP1 SFRP2 SFRP4 SGCD SGIP1 SGO1 SH3BP1 SH3D19 SH3RF2 SHCBP1 SHE SHISAL1 SIM1 SIPA1L2 SIVA1 SKA1 SKA3 SLC12A1 SLC15A2 SLC16A3 SLC16A7 SLC17A9 SLC1A2 SLC1A3 SLC1A7 SLC25A10 SLC25A27 SLC30A1 SLC31A2 SLC40A1 SLC46A3 SLC47A1 SLC4A2 SLC6A15 SLC7A5 SLC7A7 SLC8A2 SLC9A9 SLCO2A1 SLIT3 SLITRK5 SLX1A SLX1B SMO SMOC2 SMOX SNED1 SNRPB SNX18 SOCS5 SOCS7 SORBS1 SOX11 SPAG5 SPATA18 SPC24 SPC25 SPECC1 SPEF2 SPHK1 SPINT2 SPOCD1 SPTB SSNA1 ST6GALNAC5 ST8SIA1 STAC STAT4 STEAP1 STEAP2 STEAP3 STEAP4 STIL STK32A STK32B STMN1 STMN2 STRA6 STS SULF1 SULF2 SUN2 SUV39H1 SVEP1 SYNE2 TACC3 TAFA2 TAGLN TAP1 TAPBP TBC1D8 TBX15 TBX2 TBX5 TCF19 TCF21 TCIRG1 TDRD6 TEAD4 TEDC1 TEDC2 TELO2 TENM3 TENT5B TEX9 TFAP2A TFAP2C TFPI TFPI2 TGFA TGFB1 TGFBR3 TGIF2-RAB5IF TGM2 THBS4 THOP1 THRB THSD7A TIMELESS TIMM13 TINAGL1 TK1 TLR3 TLR4 TM4SF1 TM4SF20 TMEM106B TMEM119 TMEM123 TMEM132A TMEM144 TMEM170B TMEM176B TMEM35A TMEM37 TMSB15A TMTC1 TNFRSF11B TNFRSF12A TNR TNXB TOGARAM2 TOP2A TOR4A TP53I11 TP53INP1 TPM2 TPX2 TRABD TRAIP TRAM1 TRANK1 TRHDE TRIM22 TRIM26 TRIM55 TRIM6-TRIM34 TRIP13 TROAP TRPM3 TSGA10 TSHZ2 TSPAN13 TSPAN18 TSPO TSSC4 TTC12 TTK TTN TUBB2B TUBB3 TUBB4B TYMS UBE2C UBE2D1 UBE2S UBE2T UCHL1 UGCG UHRF1 ULBP2 UNC13C USP43 USP53 VAMP4 VARS2 VAT1L VDR VGLL3 VIT VSIR VWCE WDR46 WDR62 WDR76 WDR90 WLS WNT16 WNT4 WNT7B XKR4 XPNPEP2 XYLT1 YPEL2 ZDHHC12 ZIC1 ZIC4 ZMAT3 ZNF385D ZNF521 ZNF608 ZNF704 ZNRD2 ZWINT

Column: 12920_2021_970_MOESM1_ESM.xlsx-1b_ACE2_PRR_Genes-AGE; 12920_2021_970_MOESM1_ESM.xlsx-1b_ACE2_PRR_Genes-age; 12920_2021_970_MOESM1_ESM.xlsx-1b_ACE2_PRR_Genes-Ensembl; 12920_2021_970_MOESM1_ESM.xlsx-1b_ACE2_PRR_Genes-genes
Genes (22): ACE2 CGAS CLEC4E CLEC6A CLEC7A DDX3X DHX58 IFI16 IFIH1 NOD1 NOD2 RIGI TLR1 TLR10 TLR2 TLR3 TLR4 TLR5 TLR6 TLR7 TLR8 TLR9

Column: 12920_2021_970_MOESM5_ESM.xlsx-4_TLR4_high_and_low_DE_Genes-Unnamed_0
Caption: differential gene expression analysis on the dermal fibroblast cell lines that had high (> 7**5**)  Additional file 5. Supplementary Table 4. Differentially expressed genes between TLR4 high vs low expressors
Genes (710): ABAT ABCA1 ABCA10 ABCA5 ABCA6 ABCA8 ABCA9 ABCB4 ABCC3 ACKR3 ACKR4 ACOT7 ACSL5 ACSS3 ACTC1 ACTG2 ACVR2A ADA2 ADAM19 ADAMTS4 ADAMTS5 ADGRD1 ADH1B ADHFE1 ADM ADRA2A ADRM1 AFF3 AGL AKR1C3 ALDH1A1 ANGPTL1 ANK2 ANKFN1 ANKRD29 ANKRD33B ANLN ANO4 AOX1 APBB1IP APCDD1 APOBEC3B APOD APOL1 APOL3 ARHGAP11A ARHGAP28 ARHGAP29 ARHGAP33 ARHGEF35 ARRDC3 ARSI AS3MT ASF1B ASPA ASPM ATAD3A ATOSA ATP5F1D ATP8B4 AURKA AURKB B3GALT2 B4GALNT1 B4GALNT4 BCAS1 BCL2L12 BCL2L2-PABPN1 BDKRB1 BEX1 BHMT2 BICC1 BIRC5 BOLA2B BOP1 BRINP1 BST2 BUB1 BUB1B C11orf87 C1QL2 C1S C2 C21orf58 C3 CACNA1G CACNB4 CADM3 CADPS2 CARD16 CASP1 CASS4 CAVIN2 CCDC170 CCDC69 CCDC85A CCDC85B CCN3 CCN5 CCNA2 CCNB1 CCNB2 CCND2 CCNF CCNG1 CD302 CD36 CDC20 CDC25A CDC25C CDC45 CDC50B CDC6 CDCA2 CDCA3 CDCA4 CDCA5 CDCA8 CDH8 CDK1 CDKN2D CDKN3 CDON CDT1 CELF2 CEMIP CENPA CENPE CENPF CENPI CENPM CENPO CENPU CENPW CEP131 CEP55 CERKL CFAP69 CFH CGB3 CGB5 CGB8 CHAF1A CHDH CHI3L1 CHLSN CHRM2 CHTF18 CHURC1-FNTB CKAP2L CKS1B CKS2 CLCA2 CLDN11 CLEC2A CLEC2B CLEC3B CLIC2 CLSPN CNKSR2 CNN1 CNTN1 CNTN3 COL4A1 COL4A2 COL4A4 COL5A3 COL6A6 COL7A1 COMMD3-BMI1 CPE CPM CPNE8 CPXM2 CREBRF CREG1 CRIP1 CRIP2 CSF2RB CSPG4 CSRNP3 CTSK CTSO CTSS CYBRD1 CYGB CYP1B1 CYP26B1 CYP39A1 CYP7B1 CYYR1 DAAM2 DAB1 DAPK1 DBF4B DCAF15 DCDC1 DCHS2 DCN DDIAS DDX11 DDX39A DEPDC1 DEPDC1B DEPTOR DIPK2A DIRAS3 DKK2 DLGAP5 DLX1 DLX2 DMGDH DMKN DNER DOCK4 DOHH DOK6 DPP4 DPT DRAM1 DSEL DTL DTNA DTYMK DUSP2 DVL1 E2F1 E2F8 ECM2 EDIL3 EGFL6 EIF4E3 EIF4EBP1 ELAPOR2 EMB EME1 ENDOG ENPP2 ENPP4 ENPP5 EPB41L3 EPDR1 ERAP2 ERCC6L ESPL1 EXO1 EXPH5 EZH2 EZR F2R F8A3 FABP5 FAM13C FAM171B FAM174C FAM20A FANCA FANCD2 FANCI FAXDC2 FBLN5 FBXO32 FEN1 FGF13 FGF7 FGF9 FHL1 FIBCD1 FMC1-LUC7L2 FMOD FOXC2 FOXF1 FOXL2NB FOXM1 FOXO1 FOXP2 FSD1 FST FSTL3 GABRB3 GAS1 GAS2L1 GASK1B GATA2 GFRA1 GINS2 GINS4 GJA1 GLDN GLRB GNA14 GPAT2 GPC4 GPNMB GPR37 GREB1L GREM2 GSTM5 GTSE1 H1-10 H2AC6 H2AX HAND2 HASPIN HAUS8 HECW1 HERC6 HJURP HMMR HOMER2 HOXA13 HOXC10 HOXC11 HOXC9 HOXD10 HOXD11 HS3ST3A1 HSPA1B HSPB3 HUNK ID3 IFIH1 IGDCC4 IGF2BP1 IGFBP3 IGSF10 IGSF3 IL11 IL13RA2 IL17RB IL18 IL20RB IL6 IL6R IL6ST INCENP INMT INPP4B IPMK IQGAP3 IRAK3 IRF6 ITGB2 ITGB8 ITIH5 JAM2 JCHAIN KCNA4 KCNB1 KCND2 KCNG1 KCNJ15 KCNJ2 KCNJ6 KCNK2 KCNQ3 KIF11 KIF14 KIF15 KIF18A KIF18B KIF20A KIF22 KIF23 KIF2C KIF4A KIFC1 KIT KLF8 KLHL17 KLHL24 KNL1 KNSTRN KPNA2 KRT14 KRT18 KRT19 KRT34 KRT7 KRTAP2-3 LACC1 LAMA4 LEP LGALS9 LIG1 LIPC LMCD1 LMNB1 LMNB2 LNX1 LOC102724560 LOC127814297 LOC400499 LOXL4 LPAR6 LRATD2 LRFN4 LRIG3 LRRC2 LRRC32 LRRK2 LRRN4CL LSAMP LSM14A LTBP1 LUM LY75 LYNX1 LYPD1 LYPD6B LZTS1 MAB21L1 MAF MAFB MALL MAN1A1 MAN1C1 MAOA MAP2 MAP2K6 MAP3K7CL MARCKSL1 MASP1 MBNL3 MBP MCAM MCC MCM10 MCM2 MCM5 MELK MEST MGARP MIF MKI67 MKX MLLT11 MME MMP12 MOV10L1 MOXD1 MSR1 MSTN MT1E MT1M MT1X MT2A MTFP1 MTUS1 MUC16 MXD3 MXRA5 MYBL2 MYO1D MYOCD MYPN MZT2B N4BP2L1 NAALADL2 NBEA NCAPG NCAPH NCAPH2 NCLN NDC80 NDUFB7 NDUFS7 NEIL3 NEK2 NEURL1B NFATC2 NHERF2 NIPAL2 NLRP13 NOTCH3 NOVA1 NT5DC2 NTN1 NUF2 NUSAP1 OAS2 ODAD2 OGFRL1 OIP5 OLFML1 OLFML2A ORC1 ORC6 OSR2 OVCA2 P3H2 PAFAH1B3 PALM PALMD PAQR4 PARD3B PBK PCMTD2 PDE1A PDE5A PDGFD PDGFRL PDK4 PDLIM7 PDPN PEG10 PENK PFKP PGR PHACTR1 PHACTR3 PHLDA2 PID1 PIMREG PITPNM3 PIWIL2 PKMYT1 PKN3 PLA2R1 PLEKHA7 PLEKHG4B PLEKHH2 PLK1 PLK4 PLPP3 PLSCR4 PLXDC2 PLXNC1 POC1A POLD1 POLQ PPARGC1A PPL PRC1 PRELP PREX2 PRICKLE1 PRKG2 PRKN PRLR PROS1 PRR11 PSG1 PSG2 PSG4 PSMC3IP PSRC1 PTCHD4 PTGDS PTGFRN PTGIS PTGS2 PTPRO PTTG1 PTX3 RAB27B RAC3 RACGAP1 RAD51 RAD51AP1 RAD54L RARRES2 RASA4B RASD2 RASSF2 RAVER1 RBM43 RBMS3 RCAN2 RECQL4 REEP4 REPS2 RETREG1 REV3L RGCC RIPOR2 RNASEH2A RNF126 RNF144B ROBO2 ROR1 ROR2 RRM2 RRM2B RSPO3 RUMY3 SAC3D1 SACK1D SAMD11 SAMD5 SAPCD2 SATB1 SCAND1 SCN1A SCN2A SDK1 SDK2 SEL1L3 SELENOP SEMA3A SEMA3D SERPINB2 SERPINB9 SERPINE1 SERPINE2 SERPINF1 SERPING1 SFRP2 SFRP4 SGO1 SHCBP1 SHE SHISAL1 SIPA1L2 SKA1 SKA3 SLC15A2 SLC1A2 SLC1A3 SLC25A10 SLC25A27 SLC39A8 SLC40A1 SLC7A5 SLC9A9 SMOC2 SNX18 SPAG5 SPATA18 SPC24 SPC25 SPON2 SPRY1 SPTB STAT4 STC1 STEAP2 STEAP4 STIL STK32B STMN2 SULF2 SUV39H1 SVEP1 SVIL SYNPO2 SYT1 TACC3 TAFA2 TBC1D8 TBX5 TEDC1 TEDC2 TELO2 TENM3 TEX9 TFPI2 TGFBR3 THBS2 THBS4 THRB TIMELESS TK1 TLR3 TLR4 TM4SF1 TM4SF20 TMEM119 TMEM144 TMEM170B TMEM37 TMTC1 TNFRSF11B TNFSF4 TNR TNXB TOP2A TP53I11 TP53INP1 TPX2 TRAIP TRANK1 TRIM22 TRIM6-TRIM34 TRIP13 TROAP TSHZ2 TTK TTN TUBB TUBB3 UBE2C UBE2D1 UBE2S UBE2T UGCG UHRF1 USP53 VAT1L VGLL3 VIT WDR62 WNT7B XPNPEP2 ZMAT3 ZNF385D ZNF521 ZNF608 ZNF704 ZWINT

Column: 12920_2021_970_MOESM5_ESM.xlsx-4_TLR4_high_and_low_DE_Genes-genes
Genes (728): ABAT ABCA1 ABCA10 ABCA5 ABCA6 ABCA8 ABCA9 ABCB4 ABCC3 ACKR3 ACKR4 ACOT7 ACSL5 ACSS3 ACTC1 ACTG2 ACVR2A ADA2 ADAM19 ADAM9 ADAMTS4 ADAMTS5 ADGRD1 ADH1B ADHFE1 ADM ADRA2A ADRM1 AFF3 AGL AKR1C3 ALDH1A1 ANGPTL1 ANK2 ANKFN1 ANKRD29 ANKRD33B ANLN ANO4 AOX1 APBA2 APBB1IP APCDD1 APOBEC3B APOD APOL1 APOL3 ARHGAP11A ARHGAP28 ARHGAP29 ARHGAP33 ARHGEF35 ARRDC3 ARSI AS3MT ASF1B ASPA ASPM ATAD3A ATOSA ATP5F1D ATP8B4 AURKA AURKB B3GALT2 B4GALNT1 B4GALNT4 BAG6 BCAS1 BCL2L12 BCL2L2-PABPN1 BDKRB1 BEX1 BHMT2 BICC1 BIRC5 BOLA2 BOP1 BRINP1 BST2 BUB1 BUB1B C11orf87 C1QL2 C1S C2 C21orf58 C3 CACNA1G CACNB4 CADM3 CADPS2 CARD16 CASP1 CASS4 CAVIN2 CCDC170 CCDC69 CCDC85A CCDC85B CCN5 CCNA2 CCNB1 CCNB2 CCND2 CCNF CCNG1 CD302 CD36 CDC20 CDC25A CDC25C CDC45 CDC50B CDC6 CDCA2 CDCA3 CDCA4 CDCA5 CDCA8 CDH8 CDK1 CDKN2D CDKN3 CDON CDT1 CELF2 CEMIP CENPA CENPE CENPF CENPI CENPM CENPO CENPU CENPW CEP131 CEP55 CERKL CES1 CFAP69 CFH CGB3 CGB5 CGB8 CHAF1A CHDH CHI3L1 CHLSN CHN2 CHRM2 CHTF18 CHURC1-FNTB CKAP2L CKS1B CKS2 CLCA2 CLDN11 CLEC2A CLEC2B CLEC3B CLIC2 CLSPN CNKSR2 CNN1 CNTN1 CNTN3 COL4A1 COL4A2 COL4A4 COL5A3 COL6A6 COL7A1 COMMD3-BMI1 CPE CPM CPNE8 CPXM2 CREBRF CREG1 CRIP1 CRIP2 CSF2RB CSNK2B CSPG4 CSRNP3 CTAGE8 CTSK CTSO CTSS CYBRD1 CYFIP1 CYGB CYP1B1 CYP26B1 CYP39A1 CYP7B1 CYYR1 DAAM2 DAB1 DAPK1 DBF4B DCAF15 DCDC1 DCHS2 DCN DDIAS DDX11 DDX39A DEPDC1 DEPDC1B DEPTOR DIPK2A DIRAS3 DKK2 DLGAP5 DLX1 DLX2 DMGDH DMKN DNER DOCK4 DOHH DOK6 DPP4 DPT DRAM1 DSEL DTL DTNA DTYMK DUSP2 DVL1 E2F1 E2F8 ECM2 EDIL3 EGFL6 EIF4E3 EIF4EBP1 ELAPOR2 EMB EME1 ENDOG ENPP2 ENPP4 ENPP5 EPB41L3 EPDR1 ERAP2 ERCC6L ESPL1 EXO1 EXPH5 EZH2 EZR F2R F8A3 FABP5 FAM13C FAM171B FAM174C FAM20A FANCA FANCD2 FANCI FAXDC2 FBLN5 FBXO32 FEN1 FGF13 FGF7 FGF9 FHL1 FIBCD1 FLOT1 FMC1-LUC7L2 FMOD FOXC2 FOXF1 FOXL2NB FOXM1 FOXO1 FOXP2 FSD1 FST FSTL3 GABRB3 GAS1 GAS2L1 GASK1B GATA2 GFRA1 GINS2 GINS4 GJA1 GLDN GLRB GNA14 GNL1 GPAT2 GPC4 GPI GPNMB GPR37 GREB1L GREM2 GSTM5 GTSE1 H1-10 H2AC6 H2AX HAND2 HASPIN HAUS8 HECW1 HERC6 HJURP HMMR HOMER2 HOXA13 HOXC10 HOXC11 HOXC9 HOXD10 HOXD11 HS3ST3B1 HSPA1B HSPB3 HUNK ID3 IER3 IFIH1 IGDCC4 IGF2BP1 IGFBP3 IGSF10 IGSF3 IL11 IL13RA2 IL17RB IL18 IL20RB IL6 IL6R IL6ST INCENP INMT INPP4B IPMK IQGAP3 IRAK3 IRF6 ITGB2 ITGB8 ITIH5 JAM2 JCHAIN KCNA4 KCNB1 KCND2 KCNG1 KCNJ15 KCNJ2 KCNJ6 KCNK2 KCNQ3 KIF11 KIF14 KIF15 KIF18A KIF18B KIF20A KIF22 KIF23 KIF2C KIF4A KIFC1 KIT KLF8 KLHL17 KLHL24 KNL1 KNSTRN KPNA2 KRT14 KRT18 KRT19 KRT34 KRT7 KRTAP2-3 LACC1 LAMA4 LEP LGALS9 LIG1 LIPC LMCD1 LMNB1 LMNB2 LNX1 LOC100653049 LOC400499 LOXL4 LPAR6 LRATD2 LRFN4 LRIG3 LRRC2 LRRC32 LRRK2 LRRN4CL LSAMP LSM14A LTBP1 LUM LY75 LYNX1 LYPD1 LYPD6B LZTS1 MAB21L1 MAF MAFB MALL MAN1A1 MAN1C1 MAOA MAP2 MAP2K6 MAP3K7CL MARCKSL1 MASP1 MBNL3 MBP MCAM MCC MCM10 MCM2 MCM5 MELK MEST MGARP MIF MKI67 MKX MLLT11 MME MMP12 MOV10L1 MOXD1 MSR1 MSTN MT1E MT1M MT1X MT2A MTFP1 MTMR10 MTUS1 MUC16 MXD3 MXRA5 MYBL2 MYO1D MYOCD MYPN MZT2B N4BP2L1 NAALADL2 NBEA NCAPG NCAPH NCAPH2 NCLN NDC80 NDUFB7 NDUFS7 NEIL3 NEK2 NEURL1B NFATC2 NHERF2 NIPAL2 NLRP13 NOTCH3 NOVA1 NT5DC2 NTN1 NUF2 NUSAP1 OAS2 ODAD2 OGFRL1 OIP5 OLFML1 OLFML2A ORC1 ORC6 OSR2 OVCA2 P3H2 PAFAH1B3 PALM PALMD PAQR4 PARD3B PBK PCMTD2 PDE1A PDE5A PDGFD PDGFRL PDK4 PDLIM7 PDPN PEG10 PENK PFKP PGR PHACTR1 PHACTR3 PHLDA2 PI4K2B PID1 PIMREG PITPNM3 PIWIL2 PKMYT1 PKN3 PLA2R1 PLEKHA7 PLEKHG4B PLEKHH2 PLK1 PLK4 PLPP3 PLSCR4 PLXDC2 PLXNC1 POC1A POLD1 POLQ PPARGC1A PPL PRC1 PRELP PREX2 PRICKLE1 PRKG2 PRKN PRLR PROS1 PRR11 PRRC2A PSG1 PSG2 PSG4 PSMC3IP PSRC1 PTCHD4 PTGDS PTGFRN PTGIS PTGS2 PTPRO PTTG1 PTX3 RAB27B RAC3 RACGAP1 RAD51 RAD51AP1 RAD54L RARRES2 RASA4B RASD2 RASSF2 RAVER1 RBM27 RBM43 RBMS3 RCAN2 RECQL4 REEP4 REPS2 RETREG1 REV3L RGCC RIPOR2 RNASEH2A RNF126 RNF144B ROBO2 ROR1 ROR2 RPS18 RPS9 RRM2 RRM2B RSPO3 RUMY3 SAC3D1 SACK1D SAMD11 SAMD5 SAPCD2 SATB1 SCAND1 SCN1A SCN2A SDK1 SDK2 SEL1L3 SELENOP SEMA3A SEMA3D SERPINB2 SERPINB9 SERPINE1 SERPINE2 SERPINF1 SERPING1 SFRP2 SFRP4 SGO1 SHCBP1 SHE SHISAL1 SIPA1L2 SKA1 SKA3 SLC15A2 SLC1A2 SLC1A3 SLC25A10 SLC25A27 SLC39A8 SLC40A1 SLC7A5 SLC9A9 SMOC2 SNX18 SPAG5 SPATA18 SPC24 SPC25 SPON2 SPRY1 SPTB STAT4 STC1 STEAP2 STEAP4 STIL STK32B STMN2 SULF2 SUV39H1 SVEP1 SVIL SYNPO2 SYT1 TACC3 TAFA2 TAP1 TBC1D8 TBX5 TCF19 TEDC1 TEDC2 TELO2 TENM3 TEX9 TFPI2 TGFBR3 THBS2 THBS4 THRB TIMELESS TK1 TLR3 TLR4 TM4SF1 TM4SF20 TMEM119 TMEM144 TMEM170B TMEM37 TMTC1 TNFRSF11B TNFSF4 TNR TNXB TOP2A TP53I11 TP53INP1 TPX2 TRAIP TRANK1 TRIM22 TRIM6-TRIM34 TRIP13 TROAP TSHZ2 TTK TTN TUBB TUBB3 UBE2C UBE2D1 UBE2S UBE2T UGCG UHRF1 USP53 VAT1L VGLL3 VIT WDR62 WNT7B XPNPEP2 ZMAT3 ZNF385D ZNF521 ZNF608 ZNF704 ZWINT

Column: 12920_2021_970_MOESM3_ESM.xlsx-3a_Correlation_coefficients-Unnamed_1; 12920_2021_970_MOESM3_ESM.xlsx-3b_P_values-Unnamed_0; 12920_2021_970_MOESM3_ESM.xlsx-Supp_Table_3c_Conf_Intervals-Unnamed_0
Caption: the youngest (≤ 10 years) age groups we found three differentially expressed PRR genes (TLR**3**)  Additional file 3. Supplementary Table 3. a) Pearson r, b) P values, and c) Confidence intervals of r for the correlation matrix shown in Fig. 2a
Genes (23): ACE2 CGAS CLEC4E CLEC6A CLEC7A DDX3X DHX58 IFI16 IFIH1 NOD1 NOD2 RENBP RIGI TLR1 TLR10 TLR2 TLR3 TLR4 TLR5 TLR6 TLR7 TLR8 TLR9
